Paper: PMC8081729
Gene lists read by software from the paper's tables and supplementary files (Rummagene). Names were converted to human gene symbols, whatever the organism studied; row order is not kept.

Column: 41398_2021_1367_MOESM4_ESM.docx-0-Supplementary_Table_3_Significantly_differentially_expressed_proteins_with_adjusted_p-value_threshold
Caption: |logFC| >log2(1.5) reduced the number of significantly differentially expressed proteins to 11 (Supplementary Table **3**)  Supplementary Table 3
Genes (10): ARF5, CSNK2A2, HSD17B12, LUM, MAP3K12, MMAB, MT1E, MTMR2, SRSF3, TECPR1
